Gene lists read by software from the paper's tables and supplementary files (Rummagene). Names were converted to human gene symbols, whatever the organism studied; row order is not kept.

Genes (9): CCL2, CCL5, CCR5, MT-CO2, CXCL10, IL6, IL17A, IL10, CCL8
Column: 42003_2025_8582_MOESM4_ESM.xlsx-Figure_2Ac-qRT_PCR_of_3_small_molecule_compounds_on_Mouse_macrophages

Genes (5): CXCL1, CCL4, CCL3, CXCL8, IL6
Column: 42003_2025_8582_MOESM4_ESM.xlsx-Figure_2Cb-qRT_PCR_of_3_small_molecule_compounds_on_Bovine_macrophages

Paper: PMC12480558
